Paper: PMC5584250
Gene lists read by software from the paper's tables and supplementary files (Rummagene). Names were converted to human gene symbols, whatever the organism studied; row order is not kept.

Column: oncotarget-08-51296.nxml--DUB
Caption: Intriguingly, 7 of the **1**  PEITC sensitive DUBsUSP1USP3USP10USP11USP16USP22USP40USP48UCH37VCPIP1
Genes (10): USP48 USP3 USP11 UCHL5 USP16 USP40 USP1 USP22 USP10 VCPIP1

Column: oncotarget-08-51296-s002.xls-Ub_proteins-Unnamed_3
Caption: a total of 35 DUBs that were identified in both biological replicates (Figure 2, **Supplementary Tables 1**)
Genes (35): USP40 USP46 USP4 USP47 USP11 USP5 USP19 USP1 USP7 OTUD4 USP10 BAP1 USP13 OTUB1 USP14 USP12 USP16 USP9X VCPIP1 UCHL3 USP3 OTUD6B USP48 USP25 USP22 USP28 USP32 USP15 USP9Y USP24 UCHL5 USP38 USP8 CYLD OTUD7B
